Paper: PMC9686107
Source: Rummagene, which extracts columns of genes from supplementary tables. Genes are given as human symbols even where the study used another organism, and not in the table's order.

Column: 12885_2022_Article_10313.pdf-4-Markers
Genes (36): HLA-DQB1, IL5, IL4, CD163, MS4A4A, STAT6, THBD, NOS2, CD8A, HLA-DRA, IL10, ARG1, CSF1R, CD8B, HLA-DPB1, CD33, HLA-DPA1, CD79A, FCGR3B, MSR1, CD68, CD86, TBX21, VSIG4, CD1C, NRP1, FAP, IL12B, CD79B, IRF5, HLA-G, ITGAX, IL2, MRC1, CD80, CD19

Column: 12885_2022_Article_10313.pdf-5-Markers
Genes (19): DUSP4, CX3CR1, FGFBP2, CD69, HAVCR2, IL2RA, LAG3, CXCR6, LAYN, IL7R, CCR7, CCR8, FOXP3, GZMA, TGFB1, CXCL13, GZMK, SELL, MYADM
